Source: Rummagene, which extracts columns of genes from supplementary tables. Genes are given as human symbols even where the study used another organism, and not in the table's order.

Genes (7): ATP5F1B CKMT1B COXFA4L3 CYP2E1 GRPEL2 NDUFV2 PTCD1
Column: Table1.xlsx-GO_geneset-Unnamed_126

Genes (7): ATP5F1C CKMT2 COX4I2 COX6C NDUFV3 POLDIP2 TMEM65
Column: Table1.xlsx-GO_geneset-Unnamed_127

Genes (6): ATP5F1A ATP5MK COQ6 COX7A1 MIMS2 MTG2
Column: Table1.xlsx-GO_geneset-Unnamed_128

Genes (6): ATP5F1B COX20 COX7A2 CYP11A1 FIS1 MCU
Column: Table1.xlsx-GO_geneset-Unnamed_129

Genes (6): ACSM1 ATP5F1C CYP11B1 HIBCH PAM16 TIMM29
Column: Table1.xlsx-GO_geneset-Unnamed_130

Genes (7): COX7B CYP11B2 DMAC1 ERAL1 MRPS16 NDUFA13 TOP1MT
Column: Table1.xlsx-GO_geneset-Unnamed_131

Genes (7): COX7C CYP24A1 GCDH MRPL53 MRPS18C NDUFAF1 SMDT1
Column: Table1.xlsx-GO_geneset-Unnamed_132

Genes (7): BLOC1S1 COQ4 COX8A CYP27A1 MRPL54 PAM16 TIMM50
Column: Table1.xlsx-GO_geneset-Unnamed_133

Genes (7): AGAP2 COX16 COX5A CYP27B1 GCSH MRPL2 SDHAF4
Column: Table1.xlsx-GO_geneset-Unnamed_134

Genes (7): ATP5F1D ATP5MF COX10 DAO MRPL4 MRPL46 THEM4
Column: Table1.xlsx-GO_geneset-Unnamed_135

Genes (7): ATP5F1E ATP5MJ CHCHD1 COX11 DDX3X NDUFA13 TRUB2
Column: Table1.xlsx-GO_geneset-Unnamed_136

Genes (6): ACAD8 ATP5PB COX15 MRPS7 SFXN2 TIMM8A
Column: Table1.xlsx-GO_geneset-Unnamed_137

Genes (6): ARMCX3 COX7B2 CPOX NDUFAF1 PDZD8 PPA2
Column: Table1.xlsx-GO_geneset-Unnamed_138

Genes (6): ATP5MC1 CLU CPS1 DHODH GLS2 MRPS2
Column: Table1.xlsx-GO_geneset-Unnamed_139

Genes (6): CLIC1 CPT1A CYB5R3 DIMT1 MPC1 MRPL37
Column: Table1.xlsx-GO_geneset-Unnamed_140

Genes (6): ATP5MC2 CPT1B DMPK GLDC MRPL51 SFXN4
Column: Table1.xlsx-GO_geneset-Unnamed_141

Genes (6): ATP5MC3 CLN3 CPT2 DTYMK MCAT MRPL30
Column: Table1.xlsx-GO_geneset-Unnamed_142

Genes (6): COQ3 GLS LRRK2 MRPL27 NDUFAF6 PGAM5
Column: Table1.xlsx-GO_geneset-Unnamed_143

Genes (6): ADHFE1 ATP5F1D ATP5ME GLUD1 HIGD2A IFI27L1
Column: Table1.xlsx-GO_geneset-Unnamed_144

Genes (6): AMT ATP5PF IMMP1L LETM2 MRPL35 MRPL52
Column: Table1.xlsx-GO_geneset-Unnamed_145

Genes (6): CRAT GOT2 ISCA2 LDHD MRPS17 SLC25A3
Column: Table1.xlsx-GO_geneset-Unnamed_146

Genes (6): ATP5F1E ATP5PO CREB1 DHFR2 SLC25A29 THEM5
Column: Table1.xlsx-GO_geneset-Unnamed_147

Genes (6): ATF2 ATP5PB GDAP1 MTFMT PLD6 RPUSD3
Column: Table1.xlsx-GO_geneset-Unnamed_148

Genes (6): APOOL ATP5MC1 CCR7 ENDOG GPX1 NDUFB11
Column: Table1.xlsx-GO_geneset-Unnamed_149

Genes (6): FUNDC1 HYKK MRPS28 PDK1 SLC25A43 TOMM7
Column: Table1.xlsx-GO_geneset-Unnamed_150

Genes (6): ACSM2A AK2 BRI3BP CHCHD3 MRPS18B PDK2
Column: Table1.xlsx-GO_geneset-Unnamed_151

Genes (6): EARS2 EPHA4 MRPL42 MRPL48 ROMO1 TMEM70
Column: Table1.xlsx-GO_geneset-Unnamed_152

Genes (6): MRPL10 MRPL13 MRPS33 MTLN PABPC5 PPOX
Column: Table1.xlsx-GO_geneset-Unnamed_153

Genes (6): ACSM6 ATP5MC2 ETFDH MCUB MRPL18 WDR81
Column: Table1.xlsx-GO_geneset-Unnamed_154

Genes (5): ALAS2 ATP5MC3 CS DMAC2 NR3C1
Column: Table1.xlsx-GO_geneset-Unnamed_155

Genes (6): ABCD1 ANKZF1 ATP5ME MIEF2 MRPL15 SLC25A10
Column: Table1.xlsx-GO_geneset-Unnamed_156

Genes (6): ACSL1 ATP5PF MIMS1 MRPL22 RHOT1 SLC25A52
Column: Table1.xlsx-GO_geneset-Unnamed_157

Genes (6): ACSL3 AIFM3 ATP5PO COX6B2 DNAJC15 SYNJ2BP
Column: Table1.xlsx-GO_geneset-Unnamed_158

Genes (6): ACSL4 DUSP18 FOXRED1 MICOS13 MRPL39 SLC25A5
Column: Table1.xlsx-GO_geneset-Unnamed_159

Genes (6): CPT1C GPAT2 GRSF1 MFN1 MRPL21 POLG
Column: Table1.xlsx-GO_geneset-Unnamed_160

Genes (6): CYB5A DNAJC11 GSR NLRP5 POLRMT SPATA19
Column: Table1.xlsx-GO_geneset-Unnamed_161

Genes (6): ABCB7 COA1 GSTZ1 MRPS21 NDUFA11 PPM1K
Column: Table1.xlsx-GO_geneset-Unnamed_162

Genes (6): AGK CNP MICU2 MRPL50 PYCR2 SLC25A48
Column: Table1.xlsx-GO_geneset-Unnamed_163

Genes (6): CISD1 CNR1 CYC1 DMGDH FDXR NDUFB11
Column: Table1.xlsx-GO_geneset-Unnamed_164

Genes (6): ADH5 FECH MRM2 NDUFA12 PRELID2 TOMM7
Column: Table1.xlsx-GO_geneset-Unnamed_165

Genes (6): CHCHD3 COXFA4L2 CYP1A1 FGR HSD17B10 NAXE
Column: Table1.xlsx-GO_geneset-Unnamed_166

Genes (6): CYP2E1 HAGH MFF MLXIP MRPL55 TRMT10C
Column: Table1.xlsx-GO_geneset-Unnamed_167

Genes (6): CMPK2 HADHA MRPL16 TMEM65 TRAK1 WDR93
Column: Table1.xlsx-GO_geneset-Unnamed_168

Genes (5): FOXO3 HADHB MCUB MTERF4 TOMM22
Column: Table1.xlsx-GO_geneset-Unnamed_169

Genes (6): COQ8A CYP11A1 DNAJC19 HADH MRPL20 SARM1
Column: Table1.xlsx-GO_geneset-Unnamed_170

Genes (6): BAK1 CHCHD4 CYP11B1 DMAC2 HMGCL MRPS27
Column: Table1.xlsx-GO_geneset-Unnamed_171

Genes (6): ANKZF1 CYP11B2 HMGCS2 SLC25A19 SPART TAMM41
Column: Table1.xlsx-GO_geneset-Unnamed_172

Genes (6): BCS1L CYP24A1 GLYCTK GRAMD4 MRPS18A NUDT2
Column: Table1.xlsx-GO_geneset-Unnamed_173

Genes (6): BDH1 CYP27A1 LPIN1 MMAB MRPS10 SPATA18
Column: Table1.xlsx-GO_geneset-Unnamed_174

Genes (6): ACADL COX4I1 CYP27B1 FOXRED1 PMPCA SCO1
Column: Table1.xlsx-GO_geneset-Unnamed_175

Genes (6): ACSL6 ALDH1L2 BID COX5B HSPA9 MFN1
Column: Table1.xlsx-GO_geneset-Unnamed_176

Genes (6): DAO DNAJC11 HSPD1 SDHA SIRT5 SLC9B2
Column: Table1.xlsx-GO_geneset-Unnamed_177

Genes (6): AGK HSPE1 NAGS PPARGC1B SDHB SIRT4
Column: Table1.xlsx-GO_geneset-Unnamed_178

Genes (6): DBT DUSP21 MRPL58 NADK2 NDUFA12 SLC44A1
Column: Table1.xlsx-GO_geneset-Unnamed_179

Genes (6): ABCB10 ASPNAT COX6A1 COXFA4L2 ECI1 SDHC
Column: Table1.xlsx-GO_geneset-Unnamed_180

Genes (6): ACADM COX6A2 DDX3X GCAT MCCC1 SDHD
Column: Table1.xlsx-GO_geneset-Unnamed_181

Genes (6): ACSM4 COX6B1 DECR1 MCUR1 MRPS22 NNT
Column: Table1.xlsx-GO_geneset-Unnamed_182

Genes (6): ATPSCKMT FPGS IDH2 MMAA STMP1 WDR93
Column: Table1.xlsx-GO_geneset-Unnamed_183

Genes (6): ARL2BP GRPEL2 IDH3A PINK1 TIMM8A TOMM22
Column: Table1.xlsx-GO_geneset-Unnamed_184

Genes (6): COX6C COX7B2 FUNDC2 IDH3B MRPL47 PPP1R15A
Column: Table1.xlsx-GO_geneset-Unnamed_185

Genes (6): BAX COX7A1 DGUOK IDH3G PISD SNCA
Column: Table1.xlsx-GO_geneset-Unnamed_186

Genes (6): ACSM2B BCKDHA BNIP3 COX7A2 DHODH FKBP8
Column: Table1.xlsx-GO_geneset-Unnamed_187

Genes (5): BCKDHB BCL2L13 CYB5R3 NMNAT3 SOX10
Column: Table1.xlsx-GO_geneset-Unnamed_188

Genes (6): ACADS COX7B DLAT MRPS35 MTCH1 SPG7
Column: Table1.xlsx-GO_geneset-Unnamed_189

Genes (6): ACADSB COX7C DLD MRPL23 MTCH2 STAR
Column: Table1.xlsx-GO_geneset-Unnamed_190

Genes (6): ACADVL AFG1L BCS1L COX8A DLST SURF1
Column: Table1.xlsx-GO_geneset-Unnamed_191

Genes (6): IVD MRPL12 MTOR SARDH SDHAF4 UQCRB
Column: Table1.xlsx-GO_geneset-Unnamed_192

Genes (6): COX10 DMPK GSTK1 MRPS12 SLC25A30 UQCRC1
Column: Table1.xlsx-GO_geneset-Unnamed_193

Genes (6): COX11 DNA2 IFI6 KARS1 MRPL17 UQCRC2
Column: Table1.xlsx-GO_geneset-Unnamed_194

Genes (6): ABAT COX15 NDUFS7 RNF144B SDHA UQCRFS1
Column: Table1.xlsx-GO_geneset-Unnamed_195

Genes (6): ACAT1 CPOX DTYMK NSUN3 SAMM50 UQCRH
Column: Table1.xlsx-GO_geneset-Unnamed_196

Genes (6): AGXT ARG2 CPS1 MPC2 SDHB UQCC3
Column: Table1.xlsx-GO_geneset-Unnamed_197

Genes (6): CPT1A ECHS1 LETMD1 NDUFAF5 NSUN4 SDHC
Column: Table1.xlsx-GO_geneset-Unnamed_198

Genes (6): APOO CPT1B LIPT2 NDUFAF3 PGAM5 SDHD
Column: Table1.xlsx-GO_geneset-Unnamed_199

Genes (6): ARL2 CPT2 HIGD1A HIGD2A MRPS14 MUL1
Column: Table1.xlsx-GO_geneset-Unnamed_200

Genes (6): COQ8B IMMP1L MCCC2 MDH2 NDUFAF6 REXO2
Column: Table1.xlsx-GO_geneset-Unnamed_201

Genes (6): L2HGDH LDHD ME2 MRPL14 RAB11FIP5 TMEM71
Column: Table1.xlsx-GO_geneset-Unnamed_202

Genes (6): ACSF3 ADHFE1 MIPEP MRPS26 MTG2 SLC8B1
Column: Table1.xlsx-GO_geneset-Unnamed_203

Genes (6): ATXN3 FBXL4 GRPEL1 IBA57 LETM2 MRPS24
Column: Table1.xlsx-GO_geneset-Unnamed_204

Genes (6): ALDH6A1 DHFR2 GATM MRPS15 NACC2 TMEM177
Column: Table1.xlsx-GO_geneset-Unnamed_205

Genes (6): CRAT ERAL1 IMMP2L MPG MRPS11 PLD6
Column: Table1.xlsx-GO_geneset-Unnamed_206

Genes (6): CREB1 MPST MRPS9 NIPSNAP2 PDE12 TOMM40L
Column: Table1.xlsx-GO_geneset-Unnamed_207

Genes (6): ATF2 BLOC1S1 MRPS6 MTHFD2L NOA1 PRIMPOL
Column: Table1.xlsx-GO_geneset-Unnamed_208

Genes (6): AKR1B15 APOOL COQ5 ENDOG MRPS5 TIMM10B
Column: Table1.xlsx-GO_geneset-Unnamed_209

Genes (6): CHCHD6 FUNDC1 MRPL41 NUDT1 SLC25A43 TIMM13
Column: Table1.xlsx-GO_geneset-Unnamed_210

Genes (6): AK2 ASB9 COXFA4L3 MMUT MRPL40 TIMM10
Column: Table1.xlsx-GO_geneset-Unnamed_211

Genes (6): COX4I2 CRY1 EPHA4 MRPL38 NDUFA7 TIMM9
Column: Table1.xlsx-GO_geneset-Unnamed_212

Genes (6): AK4 BRI3BP MGARP MRPL36 NDUFA9 TIMM8B
Column: Table1.xlsx-GO_geneset-Unnamed_213

Genes (6): ATP5MK MRPL34 MRPL46 MTLN NDUFA10 ROMO1
Column: Table1.xlsx-GO_geneset-Unnamed_214

Genes (6): ATP5MGL ERBB4 MRPL32 NDUFAB1 PABPC5 TMEM11
Column: Table1.xlsx-GO_geneset-Unnamed_215

Genes (6): CRYAB ETFA GFER MRPL11 NDUFB8 RHOT2
Column: Table1.xlsx-GO_geneset-Unnamed_216

Genes (6): ETFB GHITM MCU MRPL9 NDUFS1 PARP1
Column: Table1.xlsx-GO_geneset-Unnamed_217

Genes (6): ALAS1 CRYM NDUFS2 PINK1 TIMM29 UQCRQ
Column: Table1.xlsx-GO_geneset-Unnamed_218

Genes (6): ACSM6 DMAC1 ETFDH GK MRPL44 NDUFS3
Column: Table1.xlsx-GO_geneset-Unnamed_219

Genes (6): ALAS2 ATP23 DMAC2L MRPS34 NDUFS8 TRUB1
Column: Table1.xlsx-GO_geneset-Unnamed_220

Genes (6): ABCD1 COX7A2L CS GK2 NME4 SNCA
Column: Table1.xlsx-GO_geneset-Unnamed_221

Genes (6): ALDH2 MAPK14 OAT PRELID1 SMDT1 SPG7
Column: Table1.xlsx-GO_geneset-Unnamed_222

Genes (6): ACSL1 COQ2 ETFRF1 OGDH SUPV3L1 TIMM50
Column: Table1.xlsx-GO_geneset-Unnamed_223

Genes (6): ACSL3 ATP5F1A COX5A HTRA2 SLC25A10 UQCRB
Column: Table1.xlsx-GO_geneset-Unnamed_224

Genes (6): ACO2 ACSL4 GOT2 SFXN1 SLC25A52 UQCRC1
Column: Table1.xlsx-GO_geneset-Unnamed_225

Genes (6): ALDH1B1 ATP5MF GPD2 OTC TICAM1 UQCRC2
Column: Table1.xlsx-GO_geneset-Unnamed_226

Genes (6): ALDH7A1 ATP5MJ CREB3L4 MRPL21 SLC25A45 UQCRFS1
Column: Table1.xlsx-GO_geneset-Unnamed_227

Genes (6): AIFM3 OXA1L SLC25A47 SPATA19 TOMM20 UQCRH
Column: Table1.xlsx-GO_geneset-Unnamed_228

Genes (6): ABCB7 HSCB MRPL49 OXCT1 SLC25A41 TOMM70
Column: Table1.xlsx-GO_geneset-Unnamed_229

Genes (6): ATP5F1B DUSP18 MFN2 MICU2 SLC25A42 VDAC1
Column: Table1.xlsx-GO_geneset-Unnamed_230

Genes (6): AK3 DAP3 FDX1 GPAT2 SCO2 SLC25A34
Column: Table1.xlsx-GO_geneset-Unnamed_231

Genes (5): ATP5F1C CMC1 FDXR GPER1 MRPL57
Column: Table1.xlsx-GO_geneset-Unnamed_232

Genes (5): COX18 CYB5A FECH PC UQCC3
Column: Table1.xlsx-GO_geneset-Unnamed_233

Genes (5): APOO FGR MICU3 PCCA PPM1K
Column: Table1.xlsx-GO_geneset-Unnamed_234

Genes (5): FH MRPL24 MRPS28 PCCB SLC25A48
Column: Table1.xlsx-GO_geneset-Unnamed_235

Genes (5): COA3 CYC1 FASTKD2 GRPEL1 MRPS16
Column: Table1.xlsx-GO_geneset-Unnamed_236

Genes (5): GLRX2 IMMP2L MLXIP MRPS18B PRELID2
Column: Table1.xlsx-GO_geneset-Unnamed_237

Genes (5): ACAD9 CYP1A1 MRPS18C TOMM40L TRAK1
Column: Table1.xlsx-GO_geneset-Unnamed_238

Genes (5): CHCHD6 CYP1B1 DHX30 MRPL42 PAM16
Column: Table1.xlsx-GO_geneset-Unnamed_239

Genes (5): FMC1 FOXO3 MRPL45 PCK2 TMEM14A
Column: Table1.xlsx-GO_geneset-Unnamed_240

Genes (5): COXFA4L3 FLVCR1 GIMAP8 SARM1 YARS2
Column: Table1.xlsx-GO_geneset-Unnamed_241

Genes (5): CYP2D7 MRPL13 MRPL2 MRPL43 MRPS27
Column: Table1.xlsx-GO_geneset-Unnamed_242

Genes (5): COX4I2 CYP2D6 MRPL18 MRPL4 SPART
Column: Table1.xlsx-GO_geneset-Unnamed_243

Genes (5): CYP2E1 GRAMD4 MPV17L2 MRPS7 NDUFAF4
Column: Table1.xlsx-GO_geneset-Unnamed_244

Genes (5): ATP5MK LPIN1 MRPL15 TMEM65 TRNT1
Column: Table1.xlsx-GO_geneset-Unnamed_245

Genes (5): ACSL6 CYP11A1 MRPL22 SUCLG2 TFB1M
Column: Table1.xlsx-GO_geneset-Unnamed_247

Genes (5): CYP11B1 LACTB2 LARS2 MCU SLC25A4
Column: Table1.xlsx-GO_geneset-Unnamed_248

Genes (5): CYP11B2 DNAJC15 MRPS2 SIRT5 TIMM29
Column: Table1.xlsx-GO_geneset-Unnamed_249

Genes (5): AADAT CYP24A1 DMAC1 SIRT4 SLC25A5
Column: Table1.xlsx-GO_geneset-Unnamed_250

Genes (5): ACP6 CYP27A1 MTRFR SIRT3 SLC25A6
Column: Table1.xlsx-GO_geneset-Unnamed_251

Genes (5): CYP27B1 GLRX5 MLYCD SMDT1 UQCR10
Column: Table1.xlsx-GO_geneset-Unnamed_252

Genes (5): ALDH1L2 MRPL37 MTG1 TDRD7 UBIAD1
Column: Table1.xlsx-GO_geneset-Unnamed_253

Genes (5): HARS2 KGD4 MRPL51 PPTC7 TIMM22
Column: Table1.xlsx-GO_geneset-Unnamed_254

Genes (5): DAO MRPL30 SLC25A24 SLC44A1 TIMM50
Column: Table1.xlsx-GO_geneset-Unnamed_255

Genes (5): ABCB10 ANXA1 COX5A MRPL27 NAGS
Column: Table1.xlsx-GO_geneset-Unnamed_256

Genes (5): ATP5F1D DBT GCAT HADHA PMPCB
Column: Table1.xlsx-GO_geneset-Unnamed_257

Genes (5): ATP5MF ECI1 ETHE1 HADHB MRPL35
Column: Table1.xlsx-GO_geneset-Unnamed_258

Genes (5): DDX1 HCCS ISCU MRPL33 MRPS17
Column: Table1.xlsx-GO_geneset-Unnamed_259

Genes (5): ATP5MJ DDX3X NNT PDE2A STOML2
Column: Table1.xlsx-GO_geneset-Unnamed_260

Genes (5): ATP5F1E DDX6 FPGS HK1 PRORP
Column: Table1.xlsx-GO_geneset-Unnamed_261

Genes (5): AFG2A ARL2BP ATP5PB HK2 MRPL19
Column: Table1.xlsx-GO_geneset-Unnamed_262

Genes (5): ACACB DECR1 PDHA1 PDSS1 TOMM20
Column: Table1.xlsx-GO_geneset-Unnamed_263

Genes (5): ACOT9 HSD3B1 LIPT1 MMAA TOMM70
Column: Table1.xlsx-GO_geneset-Unnamed_264

Genes (1133): AADAT AARS2 AASS ABAT ABCA9 ABCB10 ABCB6 ABCB7 ABCB8 ABCD1 ABCD2 ABCD3 ABHD10 ABHD11 ACAA1 ACAA2 ACACA ACACB ACAD10 ACAD11 ACAD8 ACAD9 ACADL ACADM ACADS ACADSB ACADVL ACAT1 ACCS ACLY ACO2 ACOD1 ACOT11 ACOT13 ACOT2 ACOT7 ACOT9 ACP6 ACSF2 ACSF3 ACSL1 ACSL6 ACSM1 ACSM2A ACSM2B ACSM3 ACSM4 ACSM5 ACSS1 ACSS3 ADCK1 ADCK2 ADCK5 ADCY10 ADHFE1 AFG1L AFG3L2 AGK AGMAT AGPAT4 AGPAT5 AGXT AGXT2 AHCYL1 AIFM1 AIFM2 AIFM3 AK2 AK3 AK4 AKAP1 AKAP10 AKR1B10 AKR7A2 ALAS1 ALAS2 ALDH18A1 ALDH1B1 ALDH1L1 ALDH1L2 ALDH2 ALDH3A2 ALDH4A1 ALDH5A1 ALDH6A1 ALDH7A1 ALDH9A1 ALKBH1 ALKBH7 AMACR AMT ANGEL2 ANTKMT APEX1 APOO APOOL ARF5 ARG2 ARL2 ARMC10 ARMCX1 ARMCX2 ARMCX3 ARMCX6 ASPNAT ATAD1 ATAD3A ATAD3B ATP23 ATP5F1A ATP5F1B ATP5F1C ATP5F1D ATP5F1E ATP5IF1 ATP5MC1 ATP5MC2 ATP5MC3 ATP5ME ATP5MF ATP5MF-PTCD1 ATP5MG ATP5MJ ATP5MK ATP5PB ATP5PD ATP5PF ATP5PO ATPAF1 ATPAF2 ATPSCKMT AUH AURKAIP1 BAD BAK1 BAX BBC3 BCAT2 BCKDHA BCKDHB BCKDK BCL2 BCL2A1 BCL2L1 BCL2L10 BCL2L11 BCL2L13 BCL2L2 BCO2 BCS1L BDH1 BID BIK BLOC1S1 BNIP3 BNIP3L BOK BOLA1 BOLA3 BPHL C15orf61 C1QBP C2orf69 C5orf63 C6orf136 C8orf82 CA5A CA5B CARS2 CASP3 CASP8 CASP9 CAT CBR3 CBR4 CCDC127 CCDC51 CCDC90B CDK5RAP1 CEP89 CHCHD1 CHCHD10 CHCHD2 CHCHD3 CHCHD4 CHCHD5 CHCHD6 CHCHD7 CHDH CHPT1 CISD1 CISD3 CKMT1A CKMT1B CKMT2 CLPB CLPP CLPX CLYBL CMC1 CMC2 CMC4 CMPK2 COA1 COA3 COA4 COA5 COA6 COA7 COA8 COASY COMT COMTD1 COQ10A COQ10B COQ2 COQ3 COQ4 COQ5 COQ6 COQ7 COQ8A COQ8B COQ9 COX10 COX11 COX14 COX15 COX16 COX17 COX18 COX19 COX20 COX4I1 COX4I2 COX5A COX5B COX6A1 COX6A2 COX6B1 COX6B2 COX6C COX7A1 COX7A2 COX7A2L COX7B COX7B2 COX7C COX8A COX8C COXFA4 COXFA4L3 CPOX CPS1 CPT1A CPT1B CPT1C CPT2 CRAT CRLS1 CROT CRY1 CRYZ CS CSKMT CYB5B CYB5R3 CYC1 CYCS CYP11A1 CYP11B1 CYP11B2 CYP24A1 CYP27A1 CYP27B1 D2HGDH DAP3 DARS2 DBI DBT DCAKD DCXR DDX28 DECR1 DELE1 DGLUCY DGUOK DHODH DHRS1 DHRS2 DHRS4 DHRS7B DHTKD1 DHX30 DIABLO DLAT DLD DLST DMAC1 DMAC2 DMAC2L DMGDH DMPK DNA2 DNAJA3 DNAJC11 DNAJC15 DNAJC19 DNAJC28 DNAJC30 DNAJC4 DNLZ DNM1L DTYMK DUS2 DUT EARS2 ECH1 ECHDC1 ECHDC2 ECHDC3 ECHS1 ECI1 ECI2 ECSIT EFHD1 EHHADH ELAC2 ENDOG EPHX2 ERAL1 ETFA ETFB ETFBKMT ETFDH ETFRF1 ETHE1 EXD2 EXOG FABP1 FAHD1 FAHD2A FAM162A FAM185A FARS2 FASN FASTK FASTKD1 FASTKD2 FASTKD3 FASTKD4 FASTKD5 FBXL4 FDPS FDX1 FDX2 FDXR FECH FH FHIT FIS1 FKBP10 FKBP8 FLAD1 FMC1 FOXRED1 FPGS FTH1 FTMT FUNDC1 FUNDC2 FXN GADD45GIP1 GARS1 GATB GATC GATD3 GATM GCAT GCDH GCSH GDAP1 GFER GFM1 GFM2 GHITM GLDC GLOD4 GLRX2 GLRX5 GLS GLS2 GLUD1 GLUD2 GLYAT GLYCTK GOLPH3 GOT2 GPAM GPAT2 GPD2 GPT2 GPX1 GPX4 GRHPR GRPEL1 GRPEL2 GRSF1 GSR GSTK1 GSTZ1 GTPBP10 GTPBP3 GTPBP6 GUF1 GUK1 HADH HADHA HADHB HAGH HAO2 HARS2 HCCS HDHD3 HDHD5 HEBP1 HEMK1 HIBADH HIBCH HIGD1A HIGD2A HINT1 HINT2 HINT3 HMGCL HMGCS2 HOGA1 HPDL HSCB HSD17B10 HSD17B4 HSD17B8 HSDL1 HSDL2 HSPA9 HSPD1 HSPE1 HTATIP2 HTD2 HTRA2 IARS2 IBA57 IDE IDH2 IDH3A IDH3B IDH3G IDI1 IFI27 IMMP1L IMMP2L IMMT ISCA1 ISCA2 ISCU ISOC2 IVD KARS1 KGD4 KMO KYAT3 L2HGDH LACTB LACTB2 LAP3 LARS2 LDHAL6B LDHB LDHD LETM1 LETM2 LETMD1 LIAS LIG3 LIPT1 LIPT2 LONP1 LRPPRC LYPLA1 LYPLAL1 LYRM1 LYRM2 LYRM4 LYRM7 LYRM9 MACROD1 MAIP1 MALSU1 MAOA MAOB MARCHF5 MARS2 MAVS MCAT MCCC1 MCCC2 MCCD1 MCEE MCL1 MCRIP2 MCU MCUB MCUR1 MDH2 ME2 ME3 MECR METAP1D METTL15 METTL17 METTL4 METTL5 METTL8 MFF MFN1 MFN2 MGARP MGME1 MGST1 MGST3 MICOS10 MICOS13 MICU1 MICU2 MICU3 MIEF1 MIEF2 MIGA1 MIGA2 MIMS1 MIMS2 MIPEP MISO1 MIX23 MLYCD MMAA MMAB MMADHC MMUT MOCS1 MPC1 MPC1L MPC2 MPST MPV17 MPV17L MPV17L2 MRM1 MRM2 MRM3 MRPL1 MRPL10 MRPL11 MRPL12 MRPL13 MRPL14 MRPL15 MRPL16 MRPL17 MRPL18 MRPL19 MRPL2 MRPL20 MRPL21 MRPL22 MRPL23 MRPL24 MRPL27 MRPL28 MRPL3 MRPL30 MRPL32 MRPL33 MRPL34 MRPL35 MRPL36 MRPL37 MRPL38 MRPL39 MRPL4 MRPL40 MRPL41 MRPL42 MRPL43 MRPL44 MRPL45 MRPL46 MRPL47 MRPL48 MRPL49 MRPL50 MRPL51 MRPL52 MRPL53 MRPL54 MRPL55 MRPL57 MRPL58 MRPL9 MRPS10 MRPS11 MRPS12 MRPS14 MRPS15 MRPS16 MRPS17 MRPS18A MRPS18B MRPS18C MRPS2 MRPS21 MRPS22 MRPS23 MRPS24 MRPS25 MRPS26 MRPS27 MRPS28 MRPS30 MRPS31 MRPS33 MRPS34 MRPS35 MRPS5 MRPS6 MRPS7 MRPS9 MRRF MRS2 MSRA MSRB2 MSRB3 MT-ATP6 MT-ATP8 MT-CO1 MT-CO2 MT-CO3 MT-CYB MT-ND1 MT-ND2 MT-ND3 MT-ND4 MT-ND4L MT-ND5 MT-ND6 MTARC1 MTARC2 MTCH1 MTCH2 MTERF1 MTERF2 MTERF3 MTERF4 MTFMT MTFP1 MTFR1 MTFR1L MTFR2 MTG1 MTG2 MTHFD1L MTHFD2 MTHFD2L MTHFS MTIF2 MTIF3 MTO1 MTPAP MTRES1 MTRF1 MTRF1L MTRFR MTX1 MTX2 MTX3 MUL1 MUTYH MYG1 MYO19 NADK2 NAGS NARS2 NAXD NAXE NBR1 NDUFA1 NDUFA10 NDUFA11 NDUFA12 NDUFA13 NDUFA2 NDUFA3 NDUFA5 NDUFA6 NDUFA7 NDUFA8 NDUFA9 NDUFAB1 NDUFAF1 NDUFAF2 NDUFAF3 NDUFAF4 NDUFAF5 NDUFAF6 NDUFAF7 NDUFAF8 NDUFB1 NDUFB10 NDUFB11 NDUFB2 NDUFB3 NDUFB4 NDUFB5 NDUFB6 NDUFB7 NDUFB8 NDUFB9 NDUFC1 NDUFC2 NDUFS1 NDUFS2 NDUFS3 NDUFS4 NDUFS5 NDUFS6 NDUFS7 NDUFS8 NDUFV1 NDUFV2 NDUFV3 NEU4 NFS1 NFU1 NGRN NIF3L1 NIPSNAP1 NIPSNAP2 NIPSNAP3A NIPSNAP3B NIT1 NIT2 NLN NLRX1 NME3 NME4 NME6 NMNAT3 NNT NOA1 NOCT NRDC NSUN2 NSUN3 NSUN4 NT5DC2 NT5DC3 NT5M NTHL1 NUBPL NUDT13 NUDT19 NUDT2 NUDT5 NUDT6 NUDT8 NUDT9 OAT OCIAD1 OCIAD2 OGDH OGDHL OGG1 OMA1 OPA1 OPA3 OSBPL1A OSGEPL1 OTC OXA1L OXCT1 OXCT2 OXLD1 OXNAD1 OXR1 OXSM PABPC5 PAICS PAM16 PANK2 PARK7 PARL PARS2 PC PCBD2 PCCA PCCB PCK2 PDE12 PDE2A PDF PDHA1 PDHA2 PDHB PDHX PDK1 PDK2 PDK3 PDK4 PDP1 PDP2 PDPR PDSS1 PDSS2 PET100 PET117 PEX11B PGAM5 PGS1 PHB1 PHB2 PHYH PICK1 PIF1 PIGBOS1 PINK1 PISD PITRM1 PLD6 PLGRKT PLPBP PLSCR3 PMAIP1 PMPCA PMPCB PNKD PNPLA8 PNPO PNPT1 POLB POLDIP2 POLG POLG2 POLQ POLRMT PPA2 PPIF PPM1K PPOX PPTC7 PRDX2 PRDX3 PRDX4 PRDX5 PRDX6 PRELID1 PRELID2 PRELID3A PRELID3B PREPL PRIMPOL PRKACA PRKN PRODH PRODH2 PRORP PRSS35 PRXL2A PTCD1 PTCD2 PTCD3 PTGES2 PTGR3 PTPMT1 PTRH1 PTRH2 PUS1 PUSL1 PXMP2 PXMP4 PYCR1 PYCR2 PYURF QDPR QRSL1 QTRT1 RAB24 RAB5IF RARS2 RBFA RCC1L RDH13 RDH14 RECQL4 REXO2 RFK RHOT1 RHOT2 RIDA RMDN1 RMDN3 RMND1 RNASEH1 ROMO1 RPIA RPUSD3 RPUSD4 RSAD1 RTL10 RTN4IP1 SAMM50 SARDH SARS2 SCO1 SCO2 SCP2 SDHA SDHAF1 SDHAF2 SDHAF3 SDHAF4 SDHB SDHC SDHD SDR39U1 SDSL SELENOO SEPTIN4 SERAC1 SERHL2 SETD9 SFXN1 SFXN2 SFXN3 SFXN4 SFXN5 SHMT2 SIRT3 SIRT4 SIRT5 SLC25A1 SLC25A10 SLC25A11 SLC25A12 SLC25A13 SLC25A14 SLC25A15 SLC25A16 SLC25A18 SLC25A19 SLC25A20 SLC25A21 SLC25A22 SLC25A23 SLC25A24 SLC25A25 SLC25A26 SLC25A27 SLC25A28 SLC25A29 SLC25A3 SLC25A30 SLC25A31 SLC25A32 SLC25A33 SLC25A34 SLC25A35 SLC25A36 SLC25A37 SLC25A38 SLC25A39 SLC25A4 SLC25A40 SLC25A41 SLC25A42 SLC25A43 SLC25A44 SLC25A45 SLC25A46 SLC25A47 SLC25A48 SLC25A5 SLC25A51 SLC25A52 SLC25A53 SLC25A6 SLC30A9 SLC8B1 SLIRP SMDT1 SMIM20 SMIM8 SNAP29 SND1 SOD1 SOD2 SPATA19 SPATA20 SPG7 SPHK2 SPHKAP SPIRE1 SPR SPRYD4 SPTLC2 SQOR SSBP1 STAR STARD7 STOM STOML2 STX17 STYXL1 SUCLA2 SUCLG1 SUCLG2 SUGCT SUOX SUPV3L1 SURF1 SYNJ2BP TACO1 TAMM41 TARS2 TCAIM TDRKH TEFM TFAM TFB1M TFB2M THEM4 THEM5 THG1L THNSL1 TIMCC TIMM10 TIMM10B TIMM13 TIMM17A TIMM17B TIMM21 TIMM22 TIMM23 TIMM29 TIMM44 TIMM50 TIMM8A TIMM8B TIMM9 TIMMDC1 TK2 TMEM11 TMEM126A TMEM126B TMEM143 TMEM14C TMEM177 TMEM186 TMEM205 TMEM65 TMEM70 TMLHE TOMM20 TOMM20L TOMM22 TOMM34 TOMM40 TOMM40L TOMM5 TOMM6 TOMM7 TOMM70 TOP1MT TOP3A TRAP1 TRIAP1 TRIT1 TRMT1 TRMT10C TRMT2B TRMT5 TRMT61B TRMU TRNT1 TRUB2 TSFM TSPO TST TSTD1 TTC19 TUFM TWNK TXN2 TXNRD1 TXNRD2 UCP1 UCP2 UCP3 UNG UQCC1 UQCC2 UQCC3 UQCC4 UQCR10 UQCR11 UQCRB UQCRC1 UQCRC2 UQCRFS1 UQCRH UQCRQ USP30 VARS2 VDAC1 VDAC2 VDAC3 VPS13D VWA8 WARS2 XPNPEP3 YARS2 YBEY YME1L1 YRDC
Column: Table1.xlsx-MitoCarta_3_0-Symbol

Genes (527): AADAC ABRA ABRACL ACKR1 ACKR4 ADAMTS1 ADAMTS8 ADAMTS9 ADAP2 ADH1C ADIRF ADORA3 AGO2 AHNAK2 AKAP12 ALOX15 AMMECR1 ANXA3 ANXA4 ANXA8 ANXA9 AOX1 APOLD1 AQP1 ARC AREG ARHGAP18 ARID5A ARL13B ARL4C ARL5B ARRDC4 ASTN1 ASXL1 ATF3 ATG4C ATL1 ATP7B B3GNT5 B4GALT5 BAZ1A BCAR3 BCHE BCL2A1 BCL3 BHLHE40 BICDL1 BIRC3 BLNK BMP2 BMP4 BNC1 BNC2 BOK BRD3OS BTG2 BTN3A2 BTN3A3 BYSL C11orf96 C12orf75 C19orf33 C2 C3 C4A C5AR1 CA12 CA2 CALB2 CALCA CAPG CBLN2 CCDC80 CCL11 CCL2 CCL20 CCL7 CCL8 CCN1 CCNL1 CD274 CD69 CD83 CDH3 CDKN1A CEBPA CEBPD CEMIP CEMIP2 CENPN CFB CFI CGN CH25H CHD1 CHIC2 CHSY1 CISH CKMT1A CKS2 CLCF1 CLDN1 CLDN15 CLIC3 CNN1 COL1A2 COL3A1 COLEC12 CPA4 CPNE2 CPXM1 CREB5 CREM CRIP1 CRISPLD2 CSF1R CSF3 CSRNP1 CTSE CX3CR1 CXCL1 CXCL2 CXCL3 CXCL8 CYB561A3 CYP1B1 CYP4X1 DACT1 DAPK1 DCBLD1 DCP1B DCUN1D3 DDB2 DDX21 DGKD DISP1 DMKN DNAJB1 DOCK11 DPP4 DSC3 DUSP1 DUSP2 DUSP5 DUSP6 EBPL EEF1AKMT3 EFNB3 EGLN3 EGR1 EGR2 EGR3 EGR4 EIF4A1 ELL2 EMB EMP1 EPB42 EPCIP EPHA2 EPHB6 EPOP EREG ERRFI1 ETAA1 ETS1 ETS2 F5 FADD FAM107A FANCF FBP1 FBXL2 FCGBP FJX1 FLNC FLRT2 FLRT3 FMO1 FOS FOSB FOSL1 FOSL2 FST FSTL3 FYB2 FZD7 GABPB1 GADD45A GADD45B GADD45G GALNT12 GCH1 GCLM GEM GIMAP1 GIMAP2 GIMAP7 GLA GMNN GNAI1 GNPNAT1 GOLPH3L GPM6A GPR183 GPR3 GPR34 GPR4 GPRC5A GPX8 GRHL1 GSDME GSTA4 HAS1 HAS2 HBEGF HES4 HMOX1 HOXB2 HP HSD17B6 HSPA6 HTRA1 ICAM1 IER2 IER3 IER5 IFIT1 IFRD1 IL15RA IL18 IL1B IL1RAP IL1RN IL33R IL4R IL6 IL7 INHBA INMT INSIG1 IRF1 ISG20 ITGA5 ITLN1 ITPKC ITPRIP JCHAIN JUN JUNB KANK4 KBTBD6 KBTBD7 KCNB1 KCNT2 KCTD14 KDM6B KDM7A KDR KIAA0040 KLF10 KLF4 KLF6 KLHL15 KLK11 KPNA2 KRT18 KRT19 LDLR LDLRAP1 LGALS2 LIF LIMS3 LMCD1 LONRF3 LPAR5 LRG1 LRP2 LRRC1 LRRN4 LURAP1L LY6E MAB21L2 MAFF MAL2 MAP3K7CL MARCO MAT2A MB21D2 MCL1 MEOX2 MEST METRNL MGARP MLKL MN1 MRGPRF MSC MSLN MST1 MT1H MT1HL1 MT1M MT1X MT2A MTHFD2 MXD1 MYC MYO5B MYRF NABP1 NAMPT NELL2 NFIL3 NFKB1 NFKBIZ NHERF1 NICOL1 NINL NIP7 NLRC3 NMU NOLC1 NR4A1 NR4A2 NR4A3 NSG1 NUDT5 NXT1 OAS1 OLFML1 OLFML2B OSMR OSR1 OTUD1 PALM2AKAP2 PANX1 PCDHA1 PCK1 PCK2 PDE10A PDE4B PDGFC PDGFRL PDIK1L PDK4 PDLIM3 PDZK1IP1 PELI1 PFKFB3 PGAP1 PHGDH PHLDA1 PHYHIP PIGA PIGV PIM1 PKHD1L1 PLA2G2A PLAAT4 PLAU PLAUR PLEKHG1 PLEKHO1 PLLP PLPP6 PNO1 PNP POC5 POGLUT2 POLI POLR1C PPFIBP2 PPL PPM1M PPP1R15A PPP1R15B PPRC1 PRDM6 PRG4 PRIM1 PROCR PRR15 PRR15L PTGS1 PTGS2 PTPRF PTX3 PXDC1 PYCARD RAB15 RAB17 RAB27A RAB27B RAB38 RARRES1 RASD1 RBBP8 RBM43 RBM4B RBP4 RDH10 REEP1 REL RELT RERG RGS1 RGS16 RGS2 RHPN2 RND1 RND3 RNF135 RNF182 RSPO1 RTP4 SBSPON SCG5 SDC4 SELE SELENBP1 SERPINA3 SERPINB1 SERPINB2 SERPINE1 SERPING1 SERTAD1 SERTM1 SGK1 SGMS2 SGO2 SHTN1 SIK1 SLC16A10 SLC16A6 SLC18B1 SLC19A2 SLC20A1 SLC22A4 SLC24A3 SLC25A25 SLC25A43 SLC28A3 SLC2A14 SLC2A3 SLC39A11 SLC41A2 SLC7A5 SLC7A7 SLCO4A1 SLPI SMTNL2 SOCS2 SOCS3 SOX17 SOX7 SPHK1 SPIDR SPSB1 ST3GAL5 STC1 STEAP4 STK26 SULF1 SYBU SYT17 SYT4 TAC1 TCIM TDG TEAD4 TFPI2 TGIF1 TGM1 THAP2 THBD THBS1 TIGD2 TIPARP TLNRD1 TLR5 TMEM243 TMEM37 TMEM45A TNFAIP2 TNFAIP3 TNFAIP6 TNFRSF10B TNFRSF10D TNFRSF12A TNFRSF8 TRAF5 TRIL TRIM6 TRIM68 TSPAN5 UAP1 UBASH3B UGCG UPK1B UPK3B UPP1 URB2 VAMP8 VEGFA VGLL3 VMP1 VPS37B WARS1 WDR11 WDR54 WNT2B XIRP1 ZBED8 ZBTB21 ZBTB8A ZFP36 ZMYM1 ZNF133 ZNF285 ZNF30 ZNF331 ZNF564 ZNF658 ZNF879 ZSCAN31 ZSWIM6
Column: Table2.xlsx-S-post_vs_S-pre-gene

Genes (220): ABRA ADAMTS1 ADAMTS9 APOLD1 AREG ARID5A ARL4C ARL5B ARRDC4 ATF3 B3GNT5 BAZ1A BCL3 BHLHE40 BIRC3 BNC2 BTG2 C11orf96 CA2 CCL2 CCL3 CCL8 CCN1 CCNL1 CCRL2 CD83 CD93 CDKN1A CEBPD CEMIP2 CH25H CHD1 CHSY1 CKMT1A CKS2 CLDN15 CREB5 CREM CRISPLD2 CSF3 CSRNP1 CXCL1 CXCL2 CXCL3 CXCL8 CYP1B1 DCUN1D3 DDX21 DGKD DISP1 DMKN DNAJB1 DUSP1 DUSP2 DUSP5 DUSP6 EGR1 EGR2 EGR3 EGR4 EIF4A1 EMP1 EPCIP EPHA2 EPOP ERRFI1 ETS2 FADD FANCF FJX1 FOS FOSB FOSL1 FOSL2 FST GADD45A GADD45B GADD45G GCH1 GEM GFPT2 GLA GPR183 GPR4 GPRC5A GRHL1 HAS1 HAS2 HBEGF HES1 HMOX1 HSPA6 ICAM1 IER2 IER3 IER5 IL1B IL1RN IL33R IL4R IL6 INHBA INSIG1 IRF1 ISG20 ITPKC ITPRIP JUN JUNB KBTBD6 KCNE4 KCNT2 KDM6B KDM7A KIAA0040 KLF10 KLF4 KLF6 KLHL15 KLK11 LDLR LIF LIMS3 LMCD1 LONRF3 LRRC32 MAFF MAT2A MB21D2 MCL1 METRNL MGARP MLKL MST1 MT2A MYC NABP1 NAMPT NFIL3 NFKBIZ NINL NR4A1 NR4A2 NR4A3 NXT1 OTUD1 PDIK1L PFKFB3 PHF13 PHLDA1 PIGA PIM1 PLAU PLAUR PLLP PNP PPL PPP1R15A PPP1R15B PPP1R18 PPRC1 PRR15 PRR15L PTGS2 PTX3 RAB15 RDH10 REL RGS1 RGS16 RGS2 RND1 RND3 SELE SERPINE1 SERTAD1 SGK1 SGMS2 SIK1 SLC19A2 SLC20A1 SLC25A25 SLC2A14 SLC2A3 SLC7A5 SLPI SOCS2 SOCS3 SOX17 SOX7 SPHK1 SPIDR SPRY4 SPSB1 STC1 STEAP4 TCIM TFPI2 THAP2 THBD THBS1 TIPARP TLNRD1 TNFAIP2 TNFAIP3 TNFAIP6 TNFRSF10D TNFRSF12A TNFRSF1B UAP1 UGCG UPK3B VMP1 VPS37B WARS1 ZBTB21 ZFP36 ZNF285 ZNF331 ZSWIM6
Column: Table2.xlsx-P-post_vs_P-pre-gene

Genes (11): CKMT1A CYP1B1 DDX21 MAFF MCL1 MGARP PPL PPP1R15A RGS2 SGK1 SLC25A25
Column: Table2.xlsx-DE-MTRGs-gene

Genes (21): BHLHE40 BNC2 CEBPD CREM EGR1 EGR2 ETS2 FOS FOSL1 FOSL2 GRHL1 IRF1 JUN JUNB KLF6 MAFF NFIL3 NR4A1 REL SOX17 ZNF331
Column: Table5.xlsx-DE-TFs-DE-TFs

Paper: PMC12283725 (part 2 of 2)
